Paper: PMC8434408
Gene lists read by software from the paper's tables and supplementary files (Rummagene). Names were converted to human gene symbols, whatever the organism studied; row order is not kept.

Column: molecules-26-05414.nxml--Pathway
Caption: that group. The genes from the leading edge of the data are tabulated in **Table 3**  A list of GSEA-enriched genes from CPT-CEF-treated colon cancer cells that are involved in the DNA repair mechanism. The genes from the leading-edge subset were ranked using GSEA and tabulated. KEGG was used as the reference map. RMS stands for ranked metric score; RES stands for running enrichment score. The genes were annotated based on Ensembl databaseHomologous recombinationRAD51XRCC3MUS81BLMMRE11POLD4RPA3RPA1POLD3RAD51DTOP3BSEM1POLD1SSBP1POLD2Mismatch repairRFC4RFC3MLH1PCNAEXO1LIG1Base excision repairPARP1MPGMUTYHPOLE3HMGB1APEX1NTHL1FEN1XRCC1UNG
Genes (31): EXO1 POLD4 RAD51D POLD3 LIG1 UNG MUS81 POLD1 APEX1 XRCC1 FEN1 MLH1 RPA1 RAD51 TOP3B MUTYH HMGB1 POLD2 MPG PCNA BLM NTHL1 MRE11 RFC4 XRCC3 RPA3 SSBP1 PARP1 RFC3 SEM1 POLE3
